Paper: PMC6789122 (part 4 of 4)
Source: Rummagene, which extracts columns of genes from supplementary tables. Genes are given as human symbols even where the study used another organism, and not in the table's order.

Column: 41598_2019_50988_MOESM10_ESM.xls-Supplementary_Table_9-Unnamed_1
Caption: Supplementary Table 9
Genes (361): CD8B, ERCC5, BBC3, HIF3A, RPL21, MSANTD4, DENND1B, WNT2, TUBB6, CHST7, TSEN15, SDS, TADA1, ANP32B, ACADSB, AFAP1, TBCA, RIPOR3, CPA3, HOMER1, SERPINE2, ARSG, PTGDS, CAMKK2, PRKAA2, CLPX, MARCHF9, ZMYM5, SAA1, DDIT3, GJE1, IMPDH1, CRACR2B, GSTO2, PLA2G7, SLC43A1, PSMB4, HOOK1, ASPN, MTCP1, COIL, PPP1R12B, POU4F3, CYTH4, CYB561D1, AIFM3, EIF3L, FBXL17, PPP4R2, ABCC5, ELN, ACTRT3, PHYHIP, TNFRSF18, MAOB, GPNMB, ERBB3, UQCRHL, SETDB2, SERTAD4, ALDH5A1, IDS, SYT8, RNF4, PSORS1C2, ITPRID1, ZSWIM5, PLAA, CGRRF1, APBA3, TFCP2L1, ADAMTSL1, COMMD3, KCNMB3, NCKIPSD, TOR1AIP2, HDX, NUP133, RPL7A, TMEM267, RUBCNL, BAHCC1, ZRANB3, TRPM5, MRPL34, PDGFRA, PDZD7, BMP2K, COX4I1, SEMA6C, NAA16, GNG11, SON, ZNF750, DNAJB11, RFPL2, ADCK5, HTR3A, GRIK5, CFAP96, ABCF2, WFDC13, PSMC3IP, MANSC1, SH3BP1, TMEM126B, ZNF302, SLC10A3, SESTD1, SPATC1L, SMAD7, ATCAY, PUS10, PODN, GARRE1, XAGE3, CABCOCO1, CHTOP, CALML6, FBN3, DEFA3, FAM89A, SLC27A3, TXLNB, ZIK1, CLEC4E, SNX25, CER1, MRE11, PPIL4, PUS7, APBB2, CEACAM21, RTN2, CACNG1, PPP1R3F, LRCH2, CST1, CENPT, RPF2, KRT31, SUMO2, MLKL, CCDC172, TAF2, RPL22L1, OR8A1, PCLO, SRMS, KLK12, ATOH1, SHMT2, ARHGEF28, SH2D6, OLFM4, BICRAL, OR52E4, MAP7D3, LMO3, ZNF764, NAGPA, RPL23A, PPP1R2, RPS12, AMHR2, CDC16, HSD17B6, CERCAM, STMN3, IGSF3, SLC14A2, STBD1, GALNT13, SLA2, TMEM14B, NOC3L, CTF1, RP1, DCAF17, GAR1, PADI2, TXLNG, MYOG, ASPM, HMCN1, ARRDC4, TTK, ZNF18, SNRPB2, ADCY7, RAB40B, PWWP2B, SRSF10, CCDC73, THAP10, ARHGAP45, NDUFS7, B3GNT9, CABYR, TESK2, DCST1, DBNDD2, GPSM3, ORAI3, CCDC22, PCIF1, KLHL27, NDUFB9, HARS2, LY6G5C, NRSN2, FCN3, NLRP1, SETD1B, ZNF800, KIR3DL1, KDM7A, SLIRP, EMC6, LRRFIP1, PADI6, ANKH, CDH3, C1GALT1, TRIM33, TBCC, PFKFB2, HPN, CENPL, STOML1, TPRA1, WDR49, RAB11FIP4, ZDHHC20, SLC35A3, LRBA, EIF2B4, DIS3L, ZNF585A, NIM1K, SPHKAP, LINGO1, CFAP210, ZNF19, RANBP17, KIF9, PHKA2, ACMSD, SNF8, FADD, EXOSC1, RPL12, ZNF443, ANKRD13A, RPS2, NMNAT2, ENOX2, RAB24, GCHFR, C10orf67, MBOAT1, NDUFAF8, SLC26A1, ANKRD18A, YPEL3, GLDC, DDIT4, RALYL, LONRF2, C7orf25, PARL, STPG2, GEMIN4, GNG3, POTEB, PHF21A, TAAR5, HS3ST4, GTF3C2, HNRNPC, EBPL, MAGED1, HERC1, SENP6, GUCY1A2, CNGB1, LGI2, STEAP1, MAD2L1, SHPRH, KCNE3, BOLA3, OOEP, ADGRL1, IGFBP3, ZMYND19, HLA-DOA, IL1RAP, ZNF79, ABI3BP, CGREF1, ANKRD50, NACA, PLEKHA4, UGT2B15, ARG1, ABCG4, INHBE, TEAD1, ABCG5, CCDC9B, ACTR2, LEMD3, RPL26L1, ACTN4, CSN1S1, PCDHA8, TUBG1, XKR8, DCAF4, PLCD1, TLE2, DNAJC5G, SCGB2B2, TMEM161B, AP3M2, NEMP1, TMEM140, PCDHB16, CDCA7, TMEM260, CDC14B, BCL11B, NEK11, MAST1, KHDC4, PCDHAC1, PELI1, MESD, MACIR, RPL37, ESS2, BTNL3, RPS20, RPL6, PBX2, IGBP1, FAM117A, KCNQ4, TYR, TMED6, MARVELD3, FAM151A, MYCBP2, OR52I2, KCTD8, AHCYL1, COL5A2, SYNE3, CHRNB2, FMN2
